Paper: PMC11585531
Gene lists read by software from the paper's tables and supplementary files (Rummagene). Names were converted to human gene symbols, whatever the organism studied; row order is not kept.

Column: 12672_2024_1531_MOESM2_ESM.pdf-0-Gene_name
Genes (39): ADAM12 ADAMTS12 ADAMTS2 AEBP1 ANTXR1 ASPN BGN CDH11 CERCAM COL10A1 COL11A1 COL12A1 COL1A1 COL1A2 COL3A1 COL5A1 COL5A2 COL6A1 COL6A2 COL6A3 CTHRC1 GLT8D2 GPX8 ITGA11 ITGB5 ITGBL1 LRRC15 LUM MMP11 MMP14 MMP2 MXRA5 PDGFRB POSTN RCN3 SFRP2 SPARC SULF1 THBS2

Column: 12672_2024_1531_MOESM2_ESM.pdf-1-Unnamed_1
Genes (16): C1QTNF6 CCN4 CMTM3 CRISPLD2 DCN FBN1 GXYLT2 LOXL1 MRC2 OLFML2B P4HA3 PODN PRRX1 SERPINH1 SH3PXD2B TMEM119
